Paper: PMC9529445
Source: Rummagene, which extracts columns of genes from supplementary tables. Genes are given as human symbols even where the study used another organism, and not in the table's order.

Column: 5440347.f1.doc-3-Target
Caption: Table S1: the active ingredients of HJJPD. Table S2: the active ingredients of HJJPD in NAFLD. Table S3: the target of top 10 proteins. Table S4 and Table S5: the raw data of manuscript drawing  Click here for additional data file
Genes (10): IL1B, LPL, PPARG, PPARA, ESR1, IL6, AKT1, PTGS2, HMGCR, TNF
